Gene lists read by software from the paper's tables and supplementary files (Rummagene). Names were converted to human gene symbols, whatever the organism studied; row order is not kept.

Genes (360): ABAT ABCB7 ABCB8 ABCF2 ACAA1 ACAA2 ACAD8 ACADL ACADM ACADS ACADSB ACADVL ACAT1 ACP6 ADCK2 AFG3L2 AK2 AK3 ALAS1 ALDH2 ALDH4A1 AMACR ANXA7 APAF1 APP ATP5F1B ATP5F1C ATP5F1D ATP5F1E ATP5IF1 ATP5MC1 ATP5MC2 ATP5MC3 ATP5MG ATP5PB ATP5PD ATP5PF ATP5PO ATPAF2 BAK1 BAX BCAT2 BCKDHA BCKDHB BCKDK BCL2 BCL2A1 BCL2L1 BCS1L BEX3 BID BIK BNIP3L C1QBP CA5A CA5B CAD CASP2 CASP8 CASQ1 CAT CDC42BPB CKMT2 CLN3 CLPX CNNM4 CNOT7 COQ7 COQ8A COX10 COX11 COX15 COX4I1 COX5A COX5B COX6A1 COX6A2 COX6C COX7A1 COX7A2 COX7B COX7C COXFA4 CPO CPS1 CPT1A CRAT CROT CRY1 CS CYBA CYBB CYC1 CYCS CYP11A1 CYP11B1 CYP11B2 CYP20A1 CYP27A1 CYP27B1 CYP2E1 CYP7A1 DAP3 DBT DCTN6 DECR1 DGUOK DHODH DIABLO DLAT DLD DMAC2L DNASE2 DNM1L DUT ECHS1 ECI1 EHHADH ERBB2 ETFA ETFB ETFDH FAM3A FDX1 FDXR FECH FH FIBP FPGS G6PD GATB GATM GCDH GCK GLUD1 GLUD2 GLYAT GNAS GNLY GOT2 GPD2 GPX1 GPX2 GPX3 GPX4 GRB10 HADHA HADHB HAX1 HCCS HK1 HMGCL HMGCS2 HSPD1 HSPE1 HTATSF1 IDH2 IDH3B IMMT IVD LARS2 LGALS3 LYPLA2 MAOA MAOB MAP3K1 MB MBD3 MDH2 ME2 ME3 MFN2 MIPEP MMUT MPO MPST MRPL11 MRPL12 MRPL13 MRPL15 MRPL16 MRPL17 MRPL18 MRPL19 MRPL2 MRPL20 MRPL22 MRPL24 MRPL28 MRPL3 MRPL33 MRPL34 MRPL35 MRPL39 MRPL4 MRPL41 MRPL42 MRPL44 MRPL46 MRPL48 MRPL49 MRPS10 MRPS11 MRPS14 MRPS15 MRPS18B MRPS2 MRPS22 MRPS27 MRPS30 MRPS31 MRPS33 MRPS34 MRPS35 MRPS7 MTCH1 MTCH2 MTERF1 MTHFD1 MTHFD2 MTIF2 MTO1 MTRF1 MTX1 MTX2 MYCBP NDUFA2 NDUFA3 NDUFA5 NDUFA6 NDUFA7 NDUFA8 NDUFAB1 NDUFB1 NDUFB2 NDUFB3 NDUFB4 NDUFB5 NDUFB6 NDUFB7 NDUFC1 NDUFC2 NDUFS1 NDUFS2 NDUFS3 NDUFS4 NDUFS6 NDUFS8 NDUFV2 NME4 NNT NR3C1 NT5M OAT OTC OXA1L PC PCCA PCCB PCK2 PDHA1 PDHB PDHX PDK1 PDK3 PDK4 PIN4 PKLR PLA2G1B PLA2G2A PMPCB POLG2 POLR1B POLRMT POPDC2 POR PPOX PRDX3 PRKCD PYCR1 PYGB RAF1 RAN SARDH SDHA SDHB SDHC SDHD SHMT2 SIRT4 SLC1A1 SLC1A2 SLC1A3 SLC25A1 SLC25A10 SLC25A11 SLC25A12 SLC25A13 SLC25A14 SLC25A15 SLC25A16 SLC25A17 SLC25A20 SLC25A21 SLC25A22 SLC25A28 SLC25A3 SLC25A4 SLC25A5 SLC30A9 SLC9A6 SNCA SOD2 SPG7 SSBP1 STAR STARD3 SUCLG1 SUPV3L1 SURF1 TAT TFAM TFB2M TIMM10 TIMM10B TIMM17A TIMM17B TIMM22 TIMM23 TIMM44 TIMM8A TIMM8B TK2 TNFSF10 TOMM20 TOMM22 TOMM34 TOMM40 TOMM70 TONSL TP53 TPO TST TUFM TXN2 TXNRD2 UCP1 UCP2 UCP3 UQCRB UQCRC1 UQCRC2 UQCRFS1 UQCRH VAV1 VDAC2 VDAC3 WARS2 YME1L1 YWHAE
Column: 2049-3002-1-17-S3.xls-Mitochondria_txt-Unnamed_1
Caption: pathways enriched in the data set in an unbiased, systematic method, GSEA was performed [**3**]  Additional file 3List of enriched genes from the mitochondria and fatty acid metabolism pathways from GSEA analysis  Click here for file

Genes (43): ACAA1 ACAA2 ACADL ACADM ACADS ACADSB ACADVL ACAT1 ACOX1 ACOX3 ACSL1 ACSL3 ACSL4 ACSL5 ADH1A ADH1B ADH1C ADH4 ADH5 ADH6 ADH7 ADHFE1 ALDH1A3 ALDH1B1 ALDH2 ALDH3A1 ALDH3A2 ALDH7A1 ALDH9A1 CPT1A CPT1C CPT2 CYP4A11 CYP4A22 ECHS1 ECI1 EHHADH GCDH HADH HADHA HADHB HSD17B10 HSD17B4
Column: 2049-3002-1-17-S3.xls-Mitochondria_txt-Unnamed_3

Genes (33): ALMS1 CENPH CENPI CENPK CENPO CENPQ CENPT CEP152 CEP41 CEP43 CEP70 CEP76 CNTRL CPAP DYNLL1 ERCC6L KIF18A KNL1 KNTC1 NDC80 NUF2 ODF2 OFD1 PAFAH1B1 PMF1 SDCCAG8 SKA2 TAOK1 TUBGCP3 TUBGCP4 TUBGCP5 ZW10 ZWILCH
Column: 2049-3002-1-17-S2.xls-Sheet1-Unnamed_1
Caption: interacting genes, average correlation set to 0.75, and false discovery rate (FDR) set to 0.**2**  Additional file 2List of enriched genes from each outlined module from Reactome FI global interaction network  Click here for file

Genes (12): PSMC3 PSMC4 PSMC6 PSMD10 PSMD12 PSMD13 PSMD2 PSMD3 PSMD5 PSMD7 PSME3 PSMF1
Column: 2049-3002-1-17-S2.xls-Sheet1-Unnamed_2

Genes (18): ATRIP CDC7 DBF4 MCM10 MCM8 ORC4 POLA1 POLD3 POLD4 POLE POLE2 PRIM2 RAD17 RAD9B RFC4 RPA1 RPA2 RPA4
Column: 2049-3002-1-17-S2.xls-Sheet1-Unnamed_3

Genes (26): CDC40 CPSF2 CPSF3 CSTF2 DHX9 HNRNPA0 HNRNPH1 HNRNPM NUDT21 PCF11 PRPF8 RBM5 RBM8A SF3A2 SF3B3 SF3B5 SF3B6 SNRPA1 SNRPG SNU13 SRSF1 SRSF2 SRSF7 SUGP1 TXNL4A UPF3B
Column: 2049-3002-1-17-S2.xls-Sheet1-Unnamed_5

Genes (11): AAAS NUP107 NUP160 NUP205 NUP37 NUP43 NUP50 NUP88 NUP93 POM121 RANBP2
Column: 2049-3002-1-17-S2.xls-Sheet1-Unnamed_7

Genes (16): COXFA4 NDUFA1 NDUFA11 NDUFA6 NDUFA9 NDUFAB1 NDUFB11 NDUFB5 NDUFB6 NDUFB7 NDUFB8 NDUFS3 NDUFS4 NDUFS6 NDUFS7 NDUFV2
Column: 2049-3002-1-17-S2.xls-Sheet1-Unnamed_8

Genes (11): WNT10A WNT10B WNT2 WNT2B WNT3 WNT4 WNT5A WNT5B WNT7A WNT7B WNT8B
Column: 2049-3002-1-17-S2.xls-Sheet1-Unnamed_10

Genes (16): RPN1 RPN2 SEC11C SEC61A1 SEC61G SPCS2 SPCS3 SRP14 SRP19 SRP9 SRPRB SSR2 SSR3 SSR4 TRAM1 TRAM2
Column: 2049-3002-1-17-S2.xls-Sheet1-Unnamed_12

Paper: PMC4178218
